Paper: PMC9130411
Source: Rummagene, which extracts columns of genes from supplementary tables. Genes are given as human symbols even where the study used another organism, and not in the table's order.

Column: mmc2.xlsx-Table_S1-Gene_lists_from_identified_studies_used_within_TBSignatureProfiler_listed_by_first_author_and_analysis_type_Related_to_Table_1_and_Figures_1-3
Caption: to generate 35 tissue-level, cell-level, or pathway-level signatures of varied severity risk for evaluation (**Table S1**)  Table S1. Gene lists from identified studies used within TBSignatureProfiler, listed by first author and analysis type, related to Table 1 and Figures 1–3
Genes (25): ACSL1, ACTB, CLU, DYSF, IFI27, IFI44L, IFI6, IFITM3, LGALS1, MX1, MX2, OAS2, OAS3, PIM1, PKM, PLAC8, PLBD1, RNASE2, S100A12, S100A8, S100A9, SELL, SIGLEC1, VCAN, XAF1

Column: mmc2.xlsx-Table_S1-Unnamed_1
Genes (10): CCL4, CXCR4, FOS, IFI6, IFITM3, IL1B, IRF1, JUN, JUNB, KLF6

Column: mmc2.xlsx-Table_S1-Unnamed_2
Genes (15): CST3, CXCL8, HBA1, HBA2, HBB, IFIT3, IFITM1, IRF7, LYZ, OAS1, OAS2, OAS3, RSAD2, S100A8, S100A9

Column: mmc2.xlsx-Table_S1-Unnamed_3
Genes (17): CMPK2, COPB2, CST3, CXCL8, IFIT1, IFIT3, IFITM1, IRF7, LYZ, OAS1, OAS2, OAS3, RIGI, RSAD2, S100A8, S100A9, USP18

Column: mmc2.xlsx-Table_S1-Unnamed_4
Genes (168): ACTG1, AIF1, ANPEP, ANXA2, ARF6, BATF3, BLOC1S1, C1QA, C9orf78, CALM1, CD52, CD55, CD63, CD79B, CDKN1C, CDV3, CEBPB, CFL1, CLIC1, CLU, COX5B, COX8A, CSTB, CTSB, CTSD, CTSL, CXXC5, CYBA, DDIT4, DDX3Y, DSE, EHD1, EIF1AY, EMP3, FAM20A, FAM32A, FAM89B, FCER1G, FCGR3A, FLNB, FTL, G0S2, GMFG, GNG5, GPRIN3, H1-10, H1-2, H1-4, H2AC25, H2AC6, H2AJ, H3-3A, HBA1, HBA2, HBB, HES4, HIC1, HMOX1, HPSE, HS3ST1, IER3, IER5, IER5L, IFITM2, IFITM3, ITGB2, KLF3, KRR1, LAPTM5, LDHA, LGALS1, LGALS3, LHFPL2, LILRA1, LILRA5, LITAF, LOC102724594, LRRC25, LTA4H, MAP1LC3B, MAP1S, MAP3K8, MBD2, MGST3, MS4A4A, MT-ATP6, MT-CO1, MT-CO2, MT-CO3, MT-CYB, MT-ND1, MT-ND2, MT-ND4, MT-ND4L, MT-ND5, MTSS1, MYL12B, MYL6, MZT2B, NAV1, NDUFS5, NOP10, NRIP1, NTAN1, ORMDL2, PAG1, PDK4, PFN1, PHLDA1, PILRA, PLIN2, PNRC1, POMP, PRELID1, PSMD8, PTGES3, PTP4A2, RAB13, RAC1, RAP2B, RFLNB, RGS1, RHOC, RHOG, RIOK3, RIT1, RPL7, RPS26, RPS3A, RPS4Y1, RPS9, RRAS, RUNX1, S100A10, S100A11, S100A4, S100A6, SAMSN1, SAP18, SELENOW, SERF2, SH3BGRL3, SLC43A2, SLC5A3, SLC6A6, SLFN5, SMAD7, STXBP2, SYNJ2, THBD, THRA, TIMP1, TLE3, TMEM176A, TMEM176B, TMEM40, TMEM51, TMSB10, TNNT1, TPM3, TPT1, TSPO, UAP1L1, UFD1, UPP1, VNN1, ZFAND6, ZFY

Column: mmc2.xlsx-Table_S1-Unnamed_5
Genes (33): ACTB, ADAR, CD38, CD3D, CD3G, CX3CR1, EIF2AK2, GZMB, HAVCR2, HBB, IFI44, IFI44L, IFI6, IFIT3, IL32, ISG15, LAG3, MX1, MX2, MYOM2, OAS2, OAS3, PARP14, PARP9, PLEK, RSAD2, S100A9, SAMD9, SAMD9L, SP100, STAT1, TRIM22, XAF1

Column: mmc2.xlsx-Table_S1-Unnamed_6
Genes (17): CD14, CFP, CORO1A, COTL1, FCN1, FPR1, LST1, MPEG1, MS4A6A, RNASE2, S100A12, S100A8, S100A9, SELL, SERPINB1, STAB1, VCAN

Column: mmc2.xlsx-Table_S1-Unnamed_7
Genes (17): ACTB, ANXA2R, CCL7, DUSP6, IER2, IFIT1, IFIT2, IFIT3, IFITM2, IL1RN, LILRA5, MX1, NAMPT, NFKBIA, PLAC8, RSAD2, SERPINB9

Column: mmc2.xlsx-Table_S1-Unnamed_8
Genes (44): ANKRD22, APOBEC3A, BAG3, BCL2A1, CALHM6, CCL2, CCL3, CCL3L1, CCL4, CCL4L2, CCL8, CLU, CTSB, CXCL10, CXCL11, CYP1B1, DEFB1, DNAJB1, FFAR2, GBP1, GBP5, GCH1, HSP90AA1, HSPA1A, HSPA1B, HSPA6, HSPB1, HSPH1, IDO1, ISG15, ISG20, NCF1, NINJ1, PLA2G7, PLEK, SGK1, SLAMF7, SLC25A37, SOD2, TIMP1, TNFSF10, TYMP, VAMP5, WARS1

Column: mmc2.xlsx-Table_S1-Unnamed_9
Genes (46): A2M, ABCA1, APOE, ARL4C, C1QB, C1QC, CCL13, CCL18, CD84, CD86, CREG1, CREM, CSF1R, CTSL, CTSZ, CXCL8, FPR3, GPNMB, GPR183, HAMP, HMOX1, HSP90B1, IFITM1, IL7R, LGMN, LHFPL2, LIPA, MARCKS, MMP14, MS4A4A, NR1H3, NRP2, PLD3, PLTP, PMP22, RGS1, RNASE1, SDC3, SDS, SMPDL3A, SPP1, TGFB1, TMEM176A, TMEM176B, TREM2, TTYH3

Column: mmc2.xlsx-Table_S1-Unnamed_10
Genes (22): ACP5, AKR1C3, ALDH2, ALOX5AP, APOC1, CD52, FABP4, FABP5, FBP1, GCHFR, HLA-DQA1, HLA-DQB1, HPGD, INHBA, LPL, MARCO, MCEMP1, MRC1, MSR1, PEBP1, RBP4, TFRC

Column: mmc2.xlsx-Table_S1-Unnamed_11
Genes (4): KLRC1, KLRD1, KLRF1, NCAM1

Column: mmc2.xlsx-Table_S1-Unnamed_12
Genes (18): AQP3, CCL5, CCR6, CCR7, CD3E, CD4, CD69, CXCR6, FOS, IFI6, IFITM3, IL1B, JUN, KLF6, LEF1, PRDM1, S100A8, TCF7

Column: mmc2.xlsx-Table_S1-Unnamed_13
Genes (6): CCR7, GNLY, GZMB, GZMK, LEF1, PRF1

Column: mmc2.xlsx-Table_S1-Unnamed_14
Genes (7): CXCR6, HOPX, ITGAE, KLRC1, XCL1, ZNF683, ZYX

Column: mmc2.xlsx-Table_S1-Unnamed_15
Genes (8): BCL11B, CCL5, GNLY, IL32, IL7R, LEF1, NKG7, RORA

Column: mmc2.xlsx-Table_S1-Unnamed_16
Genes (8): CD19, CD27, CD38, CD86, IL4R, MZB1, TCL1A, XBP1

Column: mmc2.xlsx-Table_S1-Unnamed_17
Genes (8): BANK1, CD79A, HLA-DQA1, IGLL5, JCHAIN, MS4A1, MZB1, RALGPS2

Column: mmc2.xlsx-Table_S1-Unnamed_18
Genes (6): CEACAM8, DEFA3, ELANE, LCN2, LTF, MMP8

Column: mmc2.xlsx-Table_S1-Unnamed_19
Genes (78): ACSL1, AQP9, ARL5B, ARL6IP5, ARLN, ARPC3, B2M, BASP1, BCL2A1, BRI3, CALM1, CCL3L1, CCNL1, CD14, CD44, CD63, CDC42EP3, CFL1, CFLAR, CKLF, CLEC2B, CLIC1, CYBA, CYSTM1, DSE, ETS2, FCER1G, FOSL2, FYB1, G0S2, GAPDH, GBP5, GNAI3, GNG2, HBA2, ICAM1, IFI6, IFITM3, IL1RN, IQGAP1, IRAK3, IRF2BP2, IVNS1ABP, LCP1, LILRA5, LRRK2, LTB, LYN, LYZ, MARCKS, MT-ATP6, MT-CO2, MT-CO3, MYL12B, NCF1, NFKBIZ, NIBAN1, NOP10, PAG1, PLAUR, PLEK, PPP1CB, PPP1R15A, RNASET2, RYBP, SAMSN1, SAT1, SERPINB1, SOD2, STXBP2, TNFAIP3, TSPO, TYROBP, UBE2D1, UBE2J1, VIM, VNN2, ZEB2

Column: mmc2.xlsx-Table_S1-Unnamed_20
Genes (177): ACSL1, ACTB, ACTG1, ADI1, ALOX5AP, ANO6, ANP32A, ARHGAP18, ARHGAP21, ARHGAP6, ARL5B, ARPC1B, BBLN, BCL2A1, C12orf75, C5AR1, CALD1, CALM3, CCND3, CD226, CD55, CD99, CDC42EP3, CKAP4, CLCN3, CLDN5, CMTM2, CPD, CTSA, CXCR2, DAB2, DAPP1, DENND3, DYNLL1, ETFA, EZR, FAXDC2, FERMT3, FFAR2, FLNA, GAS2L1, GCA, GLUL, GMPR, GNAS, GNLY, GPX4, GRAP2, GSTO1, H2AJ, H2BC11, H3C10, HACD4, HBB, HIF1A, HLA-DRB1, HSPB1, ICAM1, IER3, IL1R2, IL1RN, ILK, ITGAX, ITGB1, IVNS1ABP, KIF2A, LAMTOR1, LAT, LCN2, LCP2, LGALSL, LILRB3, LIMS1, LMNA, LRG1, LRRK2, LST1, LY6G6F, LYN, MAP3K7CL, MAX, MBOAT7, MCL1, MCUR1, MGAT4B, MMD, MME, MMRN1, MTPN, MYL12A, MYL6, MYLK, MYO1F, NABP1, NAP1L1, NCF1, NCF2, NCK2, NDUFAF3, NEXN, NFKBID, NIBAN1, NKG7, NT5C3A, OAZ1, ODC1, OST4, PARK7, PARVB, PDLIM1, PELI1, PFKFB3, PGRMC1, PHACTR1, PKM, PLAUR, PLEKHO1, PPP1R14A, PRDX6, PSAP, PTGS1, PTPN18, PTPRE, RAB11A, RAB27B, RAB32, RAB4A, RAF1, RAP1B, RASGRP2, RBX1, RGS10, RGS2, RNF149, RSU1, S100A12, SDCBP, SELP, SERF2, SH3BGRL2, SH3BGRL3, SMCHD1, SMOX, SNAP23, SNN, SNX3, SORL1, STOM, STX3, STXBP2, SVIP, TAGLN2, TGFB1, TIMP1, TLE3, TLK1, TLN1, TLR2, TMEM140, TMEM154, TMSB4X, TNFAIP2, TPM4, TPST2, TREM1, TRIB1, TSPAN33, TUBA1C, TUBA4A, UBB, UQCRH, VCL, VIM, VNN2, WDR1, YWHAH, ZFP36L1

Column: mmc2.xlsx-Table_S1-Unnamed_21
Genes (7): IFI44, IFI44L, IFIT3, ISG15, MX1, OAS2, OAS3

Column: mmc2.xlsx-Table_S1-Unnamed_22
Genes (37): ADAR, BST2, DDX50, EPSTI1, FCGR1A, GBP1, GBP2, IFI27, IFI35, IFI44, IFI44L, IFI6, IFIT1, IFIT2, IFIT3, IFITM1, IFITM2, IFITM3, IRF1, IRF2, IRF7, ISG15, ISG20, MT2A, MX1, MX2, OAS1, OAS2, OAS3, OASL, PLSCR1, RSAD2, SAMHD1, SP110, TRIM22, USP18, XAF1

Column: mmc2.xlsx-Table_S1-Unnamed_23
Genes (5): IFI27, IFI44L, IFIT1, RSAD2, SIGLEC1

Column: mmc2.xlsx-Table_S1-Unnamed_24
Genes (22): BST2, CXCR2, IFI35, IFNA2, IFNAR1, IFNAR2, IL10, IL1B, IL6R, IRF1, IRF4, IRF5, IRF7, JAK1, PSMB8, SOCS1, SOCS3, STAT1, STAT2, STAT3, TNFSF10, TYK2

Column: mmc2.xlsx-Table_S1-Unnamed_25
Genes (32): BST1, BST2, C1QB, C2, CASP1, CCL2, CCR1, CD14, CD274, CD36, CDKN1A, CEACAM1, CLEC5A, CXCL10, FCGR1A, GBP1, IFIT2, IL1RN, IRF4, JAK2, LAMP3, LILRA6, MX1, PML, S100A8, S100A9, SERPING1, SOCS1, STAT2, TLR5, TLR7, TNFSF15

Column: mmc2.xlsx-Table_S1-Unnamed_26
Genes (24): ARG1, BTK, CD46, CD82, CR1, IFNAR1, IL18RAP, IL1R1, IL1R2, IL32, IL4R, IRAK3, LILRA5, LY96, MAPK14, MME, NCF4, PPBP, S100A8, S100A9, SELPLG, TLR5, TLR8, TLR9

Column: mmc2.xlsx-Table_S1-Unnamed_27
Genes (14): AHR, CD55, CD9, CTSG, GP1BB, IL1RAP, ITGA2B, ITGB1, ITLN1, LGALS3, MRC1, NOD2, PPBP, TAL1

Column: mmc2.xlsx-Table_S1-Unnamed_28
Genes (31): ADA2, AK4, C1QA, C1QC, CD180, CKS2, CTSD, CYBRD1, GAA, GASK1B, HK1, HTRA1, LAIR1, MARCO, MGAT1, MRC1, MT1E, NT5DC2, PGD, PLA2G15, PRDM1, SDC1, SLC1A5, SRGAP1, STEAP3, STT3A, TIMM8B, TMIGD3, TNFSF10, TPST1, TRIM7

Column: mmc2.xlsx-Table_S1-Unnamed_29
Genes (47): AIMP1, AREG, BMP1, BMP6, BMP8A, BMP8B, C5, CCL3, CMTM3, CMTM5, CMTM7, CNTF, CXCL10, CXCL16, CXCL2, CXCL9, EBI3, FAM3C, GPI, GRN, HMGB1, IL10, IL12A, IL15, IL16, IL18, IL6, NODAL, NRG1, NRP1, PF4, PF4V1, PPBP, SECTM1, TGFB1, THNSL2, TIMP1, TNF, TNFSF10, TNFSF12, TNFSF13, TNFSF13B, TNFSF14, TNFSF4, TNFSF8, VEGFA, VSTM1

Column: mmc2.xlsx-Table_S1-Unnamed_30
Genes (105): ACOXL, ADAMTS2, AHSP, ALAS2, ANXA3, ASS1, AURKB, BHLHA15, BIRC5, C1QC, CA1, CAV1, CCNA2, CCNB2, CD5L, CDC20, CDC25C, CDCA2, CENPA, CEP55, CLU, CPE, CXCL13, CYP19A1, DAAM2, DCC, DEPDC1, DEPP1, DLGAP5, EPB42, FAM20A, GABRE, GCKR, GLDC, GPRC5D, GYPB, H1-5, H2AC14, H2BC14, H2BC17, H3C3, H3C8, HBA1, HBA2, HBB, HBD, HBG2, HBM, HJURP, IFI27, IFIT1B, IGF1, IL1R2, JCHAIN, KCNN3, KIF20A, KIF4A, KLC3, KLF1, LOC102724971, LTF, MAOB, MCM10, MIXL1, MLPH, MMP2, MMP8, MYBL2, MYL9, MZB1, NCAPG, OR2B6, PBK, PGLYRP1, PKMYT1, PLK1, PRTN3, RAP1GAP, RBP4, RHAG, RNASE1, RNF17, RNF182, RRM2, RUNDC3A, SAMD14, SDC1, SELENBP1, SHCBP1, SKA3, SLC4A1, SLC6A19, SLC6A9, SPC25, SPTA1, TARM1, TIPE3, TK1, TMT1B, TNFRSF17, TROAP, UBE2C, UCHL1, WFDC1, XK

Column: mmc2.xlsx-Table_S1-Unnamed_32
Genes (113): ACOXL, ADAMTS2, AHSP, ALAS2, ANXA3, ASS1, AURKB, BHLHA15, BIRC5, BIRC7, BUB1, C1QC, CA1, CCL20, CCNA2, CCNB2, CDC20, CDC25A, CDC25C, CDC45, CDCA2, CENPA, CEP55, CKAP2L, CPE, CXCL13, CYP19A1, DAAM2, DCC, DEPDC1, DEPP1, DIAPH3, DLGAP5, DTL, EPB42, FN1, GABRB2, GABRE, GALNT14, GEM, GJB2, GLDC, GLDN, GPRC5D, GYPB, H1-5, H2AC14, H2BC14, H2BC17, H3C3, H3C8, HBA1, HBA2, HBB, HBD, HBG2, HBM, HJURP, HSPA1B, IFI27, IFIT1B, IGF1, IL1A, IL1R2, JCHAIN, KCNN3, KIF20A, KIF4A, KLC3, LOC102724971, LTF, MAOB, MCM10, MKI67, MLPH, MMP8, MND1, MT1G, MYBL2, MZB1, NCAPG, OLR1, PBK, PCLAF, PKMYT1, PLK1, PPARG, PRTN3, RAP1GAP, RBP4, RHAG, RNASE1, RNF17, RNF182, RRM2, SCUBE1, SDC1, SELENBP1, SHCBP1, SKA1, SKA3, SLC4A1, SPC25, SPSB4, TK1, TMT1B, TNFRSF17, TOP2A, TPX2, TROAP, UBE2C, UCHL1, WFDC1

Column: mmc2.xlsx-Table_S1-Unnamed_33
Genes (129): ABLIM3, ACCSL, ACOXL, ADAMTS2, AHSP, ALAS2, ALPL, ANO2, ANXA3, ASS1, ASTN1, B3GALT5, BIRC5, BIRC7, C1QC, CA1, CATSPERD, CAV2, CD5L, CDC20, CDC25C, CDH12, CEL, CHST8, CLEC2L, CLU, CMTM5, CNN1, CPE, CREB3L1, CYP19A1, DCC, DEPP1, DGKI, DLGAP5, EDNRB, EGF, ELANE, EPB42, FAM20A, FCRL4, FLNC, FRMPD2, GABRE, GCKR, GJA4, GRB14, GRIN2A, GSTM5, GYPB, H2BC14, H2BC17, HBA1, HBA2, HBB, HBD, HBG2, HBM, HBQ1, HSPA1B, IFI27, IFIT1B, IGF1, IQGAP3, ITGA2B, JCAD, KCNN3, KIF20A, KLC3, KLF1, KLHDC8A, LCN2, LIPH, LOC102724971, LRTM2, LTF, MAOB, MFSD2B, MLPH, MMP2, MMP8, MUC22, MYL4, MYL9, OLR1, OR2B6, OSBP2, OTOGL, PBK, PF4V1, PGLYRP1, PLK1, PLXNB3, PRSS35, PRTN3, RAP1GAP, RBP4, RETN, RHAG, RNASE1, RNASE3, RNF182, RP1, RRM2, RUNDC3A, SACK1A, SAMD14, SDC1, SELENBP1, SLC35D3, SLC4A1, SLC6A19, SLC6A9, SPP1, SPTA1, SPTB, TARM1, TCL1B, TGFB1I1, TIPE3, TMT1B, TNNT1, TREML1, TRIM55, TRIM58, UCHL1, UMODL1, WFDC1, XK

Column: mmc2.xlsx-Table_S1-Unnamed_34
Genes (33): APOBEC3A, ATF3, BCL2A1, C1QB, DDX60, EIF2AK2, HERC5, HESX1, HLX, IFI27, IFIH1, IFIT1, IFIT2, IFIT3, IFITM1, IFNGR2, IRF7, MGST1, MX2, OAS1, OAS3, OASL, PARP9, PLSCR1, PML, RIGI, RSAD2, SERPING1, SIGLEC1, SP100, STAT1, TAP1, USP18

Column: mmc2.xlsx-Table_S1-Unnamed_35
Genes (200): ABCB4, ABCB6, ABI2, ADSS2, AGFG1, AGT, AHCY, AKR1A1, ALPG, ANGPTL2, APBB2, ARHGAP4, ARRB2, AUP1, BDKRB2, BRS3, BTF3, C4B, C8A, CAST, CCDC144A, CCND2, CD3D, CD96, CEBPZ, CEP162, CEPT1, CERS2, CLCA1, COL14A1, COMP, COPG1, CPNE1, CPNE3, CREB1, CTNNB1, CUL7, CXCL9, DBNL, DCC, DGKZ, DNAH6, DPT, DRG1, DZIP1, EIF2AK3, EIF4E2, EIPR1, EMX2, EPS8, F3, FAAH, FADS1, FANCE, FCER2, FDFT1, FGF12, FGF17, FGF2, FMNL1, FOXE3, GAK, GALE, GATA3, GLRX, GLS, GNAT1, GOLGA2, GPD1L, GUCA1B, H3C4, HARS1, HCN2, HEBP2, HELZ, HPN, HPR, HYAL4, IGF2, IL1B, JAK3, KCNMB2, KLHL21, KRT85, LHFPL2, LHX6, LLGL1, MAP2K4, MAPKBP1, MARCHF6, MASP1, MATN1, MINPP1, MON2, MT1G, MYBPC1, MYO1F, MYRF, NAALAD2, NAPSA, NDUFAB1, NDUFAF3, NDUFB1, NDUFV1, NFIX, NR2E3, NRTN, NTMT1, NUBP1, OAS3, PCYT1B, PDGFRB, PDGFRL, PDHA1, PDK4, PDXK, PDYN, PEX10, PGAM1, PICK1, PIGH, PIK3CA, PIK3CB, PKLR, PKM, PKNOX1, PLN, PLOD1, PLSCR1, PMS1, PNLIP, PNLIPRP2, PNOC, POR, POU3F1, PPID, PPIG, PPP1CA, PPRC1, PRELP, PRKAB2, PROM1, PRRX1, PRSS3, PRTN3, PSEN1, PTPRC, PTS, PUM3, RASA3, RIOK3, RNASET2, RPL23A, RPL29, RUNX1, RUNX2, SALL3, SAP18, SCAMP1, SEC11A, SELENOW, SERINC3, SERPINA5, SGCD, SLC22A5, SLC25A13, SLC4A7, SLC4A8, SLC6A13, SLC7A1, SMARCD1, SOS1, SOS2, SOX10, SOX11, SOX15, SP140, SPTLC1, STAU2, STK25, STK38L, STX1A, SURF1, SYCP1, TEC, TGM2, THBS1, THRB, TSHZ1, TSPO, TXNDC9, UBE2A, UGT2B7, USP13, WDR4, XRCC5, YARS1, ZNF354C, ZNF85, ZNF90

Column: mmc9.xlsx-Table_S8-Unnamed_2
Caption: the available gene expression data from the top 1000 DEG in the analysis (see **Table S8**)  Table S8. Differential expression of the top genes across all disease states that are contained within significant MCODE pathways (fold change (FC) values for each disease state defined relative to control samples from the respective studies), related to Figures 5C, S6, and S7
Genes (85): ACSS2, ACTB, AP1M2, AP2S1, ARPC1B, ARPC4, ARPC5L, ARRB2, BCL3, BCL6, C1QA, C1QB, C1QC, C2, C4B, CD4, CD74, CORO1B, CREBBP, CTSS, CYBA, CYBB, DLG4, DTX3L, EP300, FBXO6, GRB2, H2AC18, H2AJ, H2BC11, H2BC12, H2BC21, H2BC4, H2BC5, H3-3B, HK1, HLA-A, HLA-B, HLA-C, HLA-DMA, HLA-DPA1, HLA-DRB1, HLA-DRB5, HLA-E, HSPA6, IFNAR2, IL15RA, IL2RG, IRF9, ITGA2B, JAK3, JUNB, KARS1, LCP1, LRP1, LRRK2, NCF1, NCF2, NR4A1, PAK1, PGAM1, PML, PSMB9, PSME1, PSME2, RAC2, RARA, SCARB2, SLC2A3, SPI1, SRC, STAT1, STAT2, STAT3, TAP1, TAP2, TKT, TLN1, TRIM21, TRIM25, UBB, UBE2D3, VAMP3, WAS, WIPF1
